Paper: PMC11882776 (part 5 of 14)
Source: Rummagene, which extracts columns of genes from supplementary tables. Genes are given as human symbols even where the study used another organism, and not in the table's order.

Column: 41598_2025_89760_MOESM4_ESM.xlsx-Endothelial-gene
Genes (2167): OGA CYB561 CTTNBP2NL PIK3R5 THSD7A LIFR AFAP1L1 SOCS5 ID3 AGRN TIE1 BACE2 PCDH17 MGST2 KLF7 XRN1 HIPK3 F2R ACAT1 CLU ETS2 MATN2 FSCN1 SNRNP200 LIMCH1 FKBP5 SNTB2 KRT17 BRI3 AAMDC EGFR CCPG1 OSBPL5 BIN1 WWC3 CACHD1 PTP4A3 DUSP23 ARHGEF10 ADAMTS7 PLXNA3 ARF1 ARPC2 EGFL7 SAV1 ZSCAN18 PCGF3 RAPGEF4 HELLS MIDN GORASP1 RHOBTB1 MANSC1 NOP58 ARRDC3 MEOX1 STX2 S100A8 CD24 SEMA4C TRIM14 WDR13 RIOK3 LRATD2 LYL1 HERC3 RHOU MYO1B CD69 ARL4A ARHGAP23 NUPR1 SFXN3 TGFBR3 TUBA4A CXCL8 DAB2 RASSF9 ATP1B1 HSPG2 ME3 MAF ZNRF1 IGFBP3 RAB11FIP5 ANKRD50 CHD7 UGCG PTPRK SKAP1 DDR1 NFATC1 LMBR1L DNAJC18 ZMIZ1 PLPP1 LPCAT2 KLF11 STRN4 PLEKHG5 BTBD3 IL20RB SLC39A7 EFNA1 CD320 BICDL1 WIPF1 CCND1 DUSP6 CAPN5 G6PC3 SMURF2 CD9 UCK2 TBC1D30 LHFPL6 TMTC2 PCGF2 RNASE1 RAB5C C11orf91 CLDN15 TNFRSF10D LRIG3 KRT19 ATG4D CSF2RA SOX13 MAL2 SYK PLAAT4 DAG1 RUSC2 CLEC2D ENKD1 SASH1 RAC2 RBPMS BAZ2B PALM2AKAP2 SYNRG PTPN22 LUZP1 SYNE3 WTIP TRIO PIK3IP1 PROS1 STXBP2 GM2A RIPOR2 AVEN ADAM8 TMTC1 AKT3 ERG ASAP3 EHF POFUT4 TCEAL9 MAP3K5 ADARB1 MCF2L IQGAP2 SEPTIN8 RUNDC3B FKBP9 SNX20 RBP7 CELF2 CCDC91 MAFB CCNY PDGFB SHTN1 REV3L DHRS7B COL6A2 GRK2 SLC39A1 GIPC2 MPZL2 COL5A2 CHST12 NR5A2 FURIN MUC1 CCDC69 INHBB LAMA4 EFCC1 SIN3B APOBEC3C TCEA2 P2RY6 FCER1G CTIF DYSF MT-ND2 CDH13 NFIB SMTN KIF26A RALGAPA2 IFITM1 ITM2A MBP HSD17B11 NOL4L PRSS23 HECW2 NRGN MMP15 SUMF2 KCNK6 IL2RG KRT6A ZBTB16 NME4 OAZ2 DOCK1 LEPROT TMEM219 FGD2 TPST2 RIPOR1 KLC1 FLI1 HDDC2 RASGRP2 GRK6 ATXN3 FAM234A HOXB7 A2M BNIP2 GNA14 ITGB5 MICAL3 HES4 DCTN1 CRISPLD1 SH3TC1 FAM114A1 IFI30 SLC12A2 NCAPH2 ITGA9 CD48 TCEAL4 ZNF608 TBC1D15 ARAP2 IRF6 SEPTIN11 LUC7L RALB SORBS2 PHLDB2 VAMP8 NREP LRP5 LAPTM4B DAP GNG11 DACH1 TNFAIP8 COL6A1 RASAL2 ZDHHC1 TFRC SELPLG CEP68 LAMA5 LAPTM4A TTC7B CD47 IL10RA PLEKHG3 RTL8C LAIR1 STARD13 COL1A2 ASB9 CPT1A INPP5A NEIL1 MYO1E LEF1 SASH3 UGDH IGF1R IKZF3 PTPRC PDE2A SERPINB5 BCL11B LCP1 ITM2B RHCG ACTR1A ITPRIP CFI WWTR1 PKIG ARHGAP9 CD37 DSC2 KCTD12 RBP5 CC2D2B TAGLN2 PREX2 RGS3 KAZN KLHDC4 CCDC92 ZSWIM4 IKZF2 PRAF2 VAMP5 KALRN OPTN RABGAP1L NUSAP1 VWA1 CRIM1 DLG4 FOXP1 PLEK TNIK PFKFB3 ADAM10 SOX7 ABCG2 FTL FHIP1B VGLL4 CAMSAP2 MMP2 NRN1 RGS10 AHR CPD GOLM1 RHOJ NID1 GNG10 HMGN4 TSHZ1 PPP1R13B TANC1 LPXN TRIM47 FUT1 CD99 SPATS2 ARHGAP45 TMEM263 BCAP29 ANXA11 VKORC1 RAP1GAP2 POU6F1 SPRY2 SIPA1L2 DIPK2B SWAP70 ABRAXAS1 CCL2 SLC16A14 SLC25A25 TIMP2 CCDC85C DOCK4 SMAD1 APOL3 SORBS1 SH3BP4 IQCK MICALL2 FGD6 DPYSL2 MLKL EXOC3L2 PDK1 SULF2 CTSO TBCD CEP170 GFOD1 CSTA TLN2 HSPB8 TEAD2 FCGRT TPD52 RNF11 STC2 BIN2 GFOD2 PLXNA2 SNTB1 YPEL2 ENO1 AFAP1 NOVA2 TSPAN9 CDC42EP5 GPRIN3 MAP3K12 TMEM184B FANCA DCLK2 CCDC88B TSPAN18 UNC13D TAMALIN CRYBG3 SCD NRSN2 RAB11FIP3 WDFY1 IRF4 PIM1 EIF4G3 YWHAH GDPD3 MYO9B NOD1 HCST PPIC SNX21 ZCCHC24 SHC1 EPN2 CTNNAL1 ACKR1 MMRN2 AKNA CMIP ARHGEF15 COL15A1 PGF ZNHIT1 IL1R1 PDK4 LATS2 NCOR2 SCARF1 FNDC4 RILPL1 VAV2 ANKRD44 ZFP36 PRKAR1A CYB5R3 DOCK2 AMOTL1 LEPR NOS3 ABCA7 TRIQK NAA38 IKBKE ATP11C GRB2 MEOX2 ITGB1 PIK3CD CAVIN3 KLHL2 GALNT18 MS4A6A TUBB2A TNS1 LGALS3BP ZFPM2 TCIM ITPRIPL2 S100A9 TMEM150C FTH1 FNDC3B NFIA TIMP3 SNED1 MGLL HIP1R PGM2 SERPINB6 ANKRD13D TBKBP1 NYNRIN BCL10 ANKHD1 NCKAP1 TGFB1I1 TACC1 FAT2 RAPGEF3 MLEC ORAI1 CD53 NNMT ESAM DELE1 DENND1C ADGRG1 SH3BGRL2 ZNF467 RNASET2 COL18A1 PLEKHO2 TUT7 SMARCA1 ADD1 FAM110D CNTRL TRIM5 NR2F2 ECHDC2 RASSF3 CDC42BPB SAMD5 SUN1 CALU MAP3K11 ZFYVE21 CD82 RABAC1 PRXL2B CNKSR3 CYRIB GIT1 CPNE2 ADGRF5 PRKCD PRXL2C ITM2C MTARC2 BTBD7 PLP2 EPPK1 GPR161 MYO18A SACK1H PMEPA1 NCOA7 PLEKHH3 DMPK DENND11 RAB18 LTBP3 THBD ATM ACTN1 SH2B3 C16orf54 KCNAB2 SLC6A8 MDM4 TGFBI CHD2 NCF4 MID1 TAF1C TRAM1 SNCG PLCG2 TSC2 CDKN1B C1QA NINL ANGPTL2 KANK2 SLC38A1 SNRK GNS ACSL5 ABHD3 SH2D3A HTRA1 SULT1C4 LY75 TNS4 ACTB TECPR1 TRIOBP SCO2 DENND2D LRP1 TNXB EVA1C AGPAT1 FAM107A CST3 TMEM44 CSGALNACT1 KRT8 LDOC1 PTK2B STAT4 UBTD1 STARD9 TCF7L2 ARHGAP30 HOXD4 GJC1 ZBTB7B NACC2 MTUS1 S100A14 PDGFA ARRB1 ITGAX GATA6 PARP8 HPCAL1 TMEM109 ADAMTSL2 MCM5 MMP16 FYB1 CALHM2 NTAN1 GPR132 JDP2 PAFAH1B2 HDAC5 PEAR1 LMNB1 NAV1 DENND2B PACS2 TMEM39B PTPRF SLC5A4 PPM1F ERO1A FOXF1 THEMIS2 ELMO1 RCAN1 CRIP2 MRTFB HID1 NT5C3B GNA11 SRC CPNE5 TRAF1 PSTPIP1 EXT2 TTYH3 NR4A1 UCP2 SEMA4B ILF3 PDE8A HOXD9 DDAH2 FLT1 HES1 CCDC102A LRRC8C MPZL1 LMO2 ITGAV YAP1 STING1 PCDH12 PRP4K NEDD4 PHACTR4 SH3RF3 RHOF ITGA3 GARRE1 COL3A1 SPRY1 ABLIM2 PHC2 NPR1 PGM2L1 IFI27 CBX2 ADCY6 SPTAN1 ANO10 SYNPO ALCAM TSPAN15 NHSL2 PLSCR3 PALM TNFRSF6B FGD1 NEURL1B TSHZ2 NDE1 IFT43 PIK3AP1 ABCD4 PGM5 WASL FOXC1 SYDE1 FGL2 ZFC3H1 FMNL3 CSRP1 SELENON LAD1 GRAMD1A TSC22D1 SMAD9 PCDHGC3 ZHX3 PPIF FRMD4A RUNX1T1 TLL1 TAOK2 OBSCN DSC3 FGD3 SKI A4GALT DCHS1 FARP1 NPDC1 TCF12 CCN1 SCARB2 MAFK KIF22 CDYL2 SLC27A3 NOTCH2 SHC2 LPAR6 IL21R KCNC4 TCEAL8 ST6GALNAC3 ADGRG6 HRH1 CPLX1 AP5S1 CAPNS1 SH3GLB1 FAM124B JAM3 CORO1A SMS PGAP6 STIM2 MT-ND3 SLC12A7 CORO7 EVI2A DIPK1B CSF2RB KRT15 ZFP36L1 PECAM1 DISC1 PRKD3 CASP10 TFPI FOXP4 ELK3 MAGED1 LRATD1 FJX1 JAG2 TMEM273 EVI2B APLP2 ILK PHACTR2 SHISA4 SLC25A37 CD34 CYB5D2 SEC24D ZNF251 ARAP3 PLS3 ICAM2 LAMB1 THSD1 CEP128 CALR EHD2 CD93 SYTL1 MAP4 YBX3 CARD11 STOM GUK1 CIC ITGB7 ARRB2 LMNA KIF17 PERP FBXO31 FBXL7 TTC19 DEF6 VCAN TGFBR2 SORL1 EPHA2 CCL5 DMTN RNF213 NFIC TP63 CNST ACACB MT-CO2 TCF7L1 RAP2B FLRT2 GPER1 MICAL1 PTPN14 GSDMD HDGFL3 ELOVL7 SAMD14 TAL1 CEP112 MED12 ADGRE5 MYO5C TRPS1 NAA10 EPS8 LAT RAPGEF5 NDRG1 TRPM4 METRN STARD4 RPGR ATP11B CD83 TRPV2 RAB15 COX7A1 ELOVL1 APBB1IP SPIN1 PDE7B GALNT1 RAB11FIP1 ST14 SFRP1 FN1 CDC42BPA GIMAP8 PKM ZDHHC8 LIMD2 CLEC3B KLF5 RCAN2 PDXK MAPK13 ACOT7 BAG3 SPHK1 CXCL3 COL4A1 BMERB1 ERGIC3 DSE CTDSP2 SLC35B4 PDIA5 BAHCC1 VCAM1 MRAS SETD7 PFKM ZBTB46 TBXA2R PLEKHG2 HOXD8 IL18BP YWHAZ TCERG1 ITGA1 RERE CCDC80 SERINC1 ARHGAP17 RAI14 STXBP1 GOLIM4 CEMIP2 LOXL2 MSRA EMP2 TACC3 IL3RA DBNL KCTD10 APLNR GMIP C1QB S100A4 PTPRM RASGRP1 SH3BP1 RNF44 LXN IL15RA RAB11FIP4 CDK9 ATN1 CASKIN2 ALOX5AP ITIH5 DNAJA1 STAT3 SCN1B KRT16 DOC2B SLC43A2 CD52 ADAMTS10 MXD1 RASGEF1B TYROBP CLIC4 ADAMTS4 RGS1 ENDOD1 C1QTNF1 NOTCH1 POFUT2 DSTN SHISA2 CLDN11 CFH KLHL5 EGR3 ADCY4 CORO1B SHANK3 C6orf132 ATP11A ARAP1 MAGED2 PNP EEIG1 CHCHD10 PFN1 PROCR IGFBP7 OSBPL10 CCM2L TUBA1A NID2 WAS ICA1 CYFIP2 ANO6 DKK3 TSPAN3 BASP1 STK24 SERINC3 GPC1 FCMR EBF1 SLC6A6 CSTB FAM167B CYB5R4 SLC9A7 FAM171A1 TDRP ECSCR UGGT2 PKN1 PLA2G4B VAV3 THBS1 KIF9 JAML BCAR1 SPN RGL2 LMF1 ADCY7 TEAD4 GGT5 PPP2R1B CERS2 HEBP1 PPM1D FBN1 EPB41L2 MAP1B BZW2 STAB1 SCARA3 CFL2 SLC9D1 C1R ADGRL4 NDUFA8 TCEAL1 CLEC7A SELE CSTF3 DENND1B HHEX SAMD4A DYNC1LI2 LGALS1 ATIC PTOV1 LSP1 CAV1 PIK3C2B ITPRID2 PARVG ST3GAL5 SPINT2 LRCH1 SCCPDH CDH24 NRARP PELI2 KLF3 PABPC4L EML4 PIEZO1 FCHO2 CNN2 STK39 RFLNB PDE4D STN1 EHD4 KIAA1671 CITED4 ARF6 SH2B2 TPM1 STK17B DIAPH2 DNMBP TMEM176B KLHL21 PPARG SP140 CCDC3 MYO1G NCKAP1L EDEM1 SLK TNFAIP2 CTTN GAS6 F2RL3 IRS2 CARD10 GNG12 OBSL1 CLEC1A SRSF8 TPM4 RUNX3 S100A6 FBLN7 PARVA TEAD1 HYAL2 ABCG1 CPT1B RCBTB2 SLAMF7 CD96 ERF MN1 PKP4 RAB1B PKD2 PLCB1 ACAP1 VMP1 NHERF1 CHST1 SH2D3C APEH PRKD2 P2RY11 DLL1 STARD8 PRICKLE2 INPP5K EPS8L2 DOCK8 SEC14L1 HS2ST1 TSPAN13 CDC42EP2 DOCK6 FXYD5 PTGER4 FUOM LPAR2 DOCK10 TTC7A LHFPL2 RGS16 NES MAST4 VEGFC PDCL BCAM TAP1 TP53I3 RASGRF2 ITGB3 CLDN1 STC1 LIMS2 NT5C DYNC1I2 GRK5 TMC7 EGLN3 TXNDC5 RAVER2 PRKACA SPTBN1 PIP5K1C P3H1 PATJ IL13RA1 COL13A1 SLC39A10 SELENOM DLL4 RRBP1 BMP6 SHE DAPK3 AMOTL2 TJP1 PLCG1 IFITM2 LAPTM5 CERS6 GIMAP1 SLC5A3 TMOD2 IRF1 ITGAL PPFIBP1 FOXO1 CD99L2 ISG20 TNS3 CHMP3 ADAMTS9 DYNLT5 C1orf54 MAGI1 S100A13 MT1X CNRIP1 EHD3 FRYL KSR1 SPARC CTNNA1 FAT4 ACSL1 LAMB2 SH3D19 LIX1L DNM3 GLIS3 COL7A1 HOXD3 RAB11A PVR METTL9 CYBB LTB ENTPD1 SDC4 CAVIN1 GTF2I PIP4K2C LBH TM4SF18 SPAG9 COLGALT1 SLC30A1 C11orf96 RFTN2 SELENOW ENG KBTBD2 CALCRL CDCP1 IL7R IMPA2 TUBB6 ZNF521 DRAP1 SKIL INAVA CYP1B1 SOX17 FAM43A MAP1S JAK1 TMEM255B PLA1A GBP5 HIC1 TRAM2 DNAJC10 DLC1 PLVAP FAT1 MIER2 GJC2 PTPN1 SEPTIN2 SLC38A2 ST3GAL2 SOX18 PEA15 MECOM RND1 TBX1 SORBS3 GIMAP6 SEPTIN10 DIXDC1 CXCL12 DOCK11 DNAJC15 PLD3 HOXB6 TIAM1 TP53INP2 MSX1 PLOD1 TTC9 NABP1 CYTIP IDS TYMP ZNF362 MYADM DOCK5 APOE ARMCX1 ADIRF SMC4 ITGA6 GRPEL2 POGLUT3 CCDC149 TRERF1 STAT1 OCIAD1 TET3 MYO1D CD4 IL16 PDLIM4 MSN EGFL8 BCR TSTD1 VAT1 CRYBG1 RTL6 TWSG1 CYTH2 CNN3 ZNF280D AMPD3 SHROOM2 TCF4 GPRC5B ALPL PAM SVIL AIF1L HOXA4 IFITM3 ATP2A3 BCL6B CLIP4 ADAMTS6 TC2N TRIM29 MTMR1 KIFC2 ZNF358 PLA2G4C PEAK1 FAM241A NPAS2 BCL3 MAP1LC3B ADM FHL3 OLFM1 GRB10 ARL2BP COL1A1 SYTL4 TGM2 PKD1L1 SLA PTPRG CAV2 SCRN1 ZNF532 MYL9 SCARF2 CX3CL1 CSNK2A2 RAB2A FSTL1 PRXL2A PLCXD1 ALDH2 MAP4K1 CTNND1 EFNB2 TAX1BP3 GLIS2 ICAM4 KIFC3 ABLIM3 ECE1 INPP1 PCNX2 PIP4K2B EPAS1 LAYN DAB2IP MXRA7 ACP5 CYTH3 RTN4 STAU1 GATA2 CRTAP MEF2C CDC42EP3 RELT KIF3C KLHL3 RNF149 SERPINB13 TACSTD2 ROBO3 RSU1 OAZ1 PRDM5 TIMP1 GGA2 MALL RNF122 FGFR1 COL23A1 IPO11 FNBP1 KDELR2 GBP4 RUNX2 ARHGEF12 PDE7A TSHZ3 SPI1 TNFSF13 PTPN6 SLC41A1 GNAQ PARVB MYO10 TUSC3 CD81 CYLD VCL ATOH8 GLCE PIK3R3 FAM162A KLF4 NECTIN2 KLF2 GLIPR2 CMTM8 CIB1 NCKAP5L PITPNM1 HACD3 ABCC4 ZNF366 CDK2AP1 PITPNC1 SNAP23 SLC2A1 PYURF PROSER2 RORA GRK3 PXDN EPN1 SNX3 VASH1 SPRY4 PCDHGB7 TACR1 EPHA4 TNFRSF1A CCDC85B SH3BP5 CENPB CD44 TAB2 SMAGP IKZF1 TMC8 EID1 TM9SF1 RDX GADD45GIP1 PNISR MT-ND5 COL4A2 RASSF5 TCN2 CHN1 RNF180 HEG1 POLR2L ZNF71 NLRC5 ADK CNPY2 LTBR COL21A1 DUSP2 WBP1L MYOF HLX CSNK1E SNCA RCN1 MMP28 SIAE MT-CYB NFAT5 LRP6 PLCB4 SPNS2 SGCB CDK5RAP3 RASGRP3 HDAC7 SLC44A2 MAPRE2 AQP3 PDGFD PLPPR2 VAV1 ZFTA MYLK RFX3 DLGAP4 EMP3 VEGFA CAVIN2 KRT5 FOSB ZNF423 FNBP1L EDIL3 MBOAT2 GJA1 PODXL ARHGEF1 CEBPB PSD4 EMP1 JCAD SREBF1 MT-ND4L ITGA10 GASK1B CPXM2 CLSTN3 GPR68 CUEDC2 FERMT3 CRLF3 VAMP1 ADM5 GPX8 LITAF MAP4K4 MTCL2 JAG1 RASIP1 YIPF3 PTMS RNF144A ABI3 KDR KCNK5 SERPINH1 IL2RB FEZ2 SHISA5 PLOD3 ARL2 UTRN UNC119B PKN3 PROX1 TTC39C SEMA6B LCK CDK17 SRGN BDH2 DHH SHROOM1 CLDN7 ATP8B1 LRMDA RHOH GAS2L1 IRF8 UBXN2B IRF2BPL FKBP10 GIMAP4 PRKCH PPP1R16B MCTP1 IGFBP4 CDC37 APP CXCR4 GABBR1 DYNC2I1 HSPB1 IGFLR1 GNA15 TRIP10 CYTL1 ATF7 NRP1 RAB13 NRP2 SLC35E4 PDLIM7 FAM13C CREB3L2 SCPEP1 NPNT CXCL16 LIMA1 HMGB2 TBC1D16 STK4 NOSTRIN TMC6 QPCT ICAM1 EIF3A LAMB3 CTSL TMEM205 ABL2 PLEKHA2 C1QTNF6 SRSF2 CLIP2 RBM15 MAPKAPK3 FGD5 PPT2 PTPA PTPRS DDAH1 EZR NUDT14 CNIH1 NAV2 RIMKLB TEX264 KRT14 HCLS1 JAM2 CDC42SE1 MT-CO3 YES1 ACVRL1 EML1 RARA RBFOX2 IL1RN TUSC1 LDLRAD3 CCL14 FAM171B TMSB10 DCTN2 CLEC14A MARCKSL1 KYNU DNAJB4 INSR RTL8B STK25 WDR83OS ARID3A CALD1 PICALM EPB41L3 CTNNB1 EFHD2 RUNX1 SEMA6C DHCR24 ITGB2 ANGEL1 MAP1LC3A MFNG CDKN2A TNFAIP1 RBMS3 ZNF655 MAT2A MKI67 ACKR3 LUC7L3 MOB2 APCDD1 PLAAT3 PTPN12 ZNF436 FZR1 CST7 SIK2 UBE2J1 SIX5 FLNB MTHFD2 ZDHHC9 RGL1 PLCB2 DBN1 HS3ST3B1 SMOX IFI6 KIAA1217 IQSEC1 PON2 ADGRA2 FAM219A IL6 FERMT2 ZNF385D ARHGAP31 TMEM204 CHAF1A ASAP2 TSPAN4 BNC2 ZBED1 MARCHF3 TINAGL1 NFE2L1 TFCP2L1 MYO1F CADPS2 PTPRB SIRT2 MSRB3 OSMR MGST3 SYNJ2 FOS PRKD1 PLPP2 EMCN SPINT1 TRIM8 STOX2 CRBN MMRN1 HIVEP3 POSTN VWF TAGAP ADCY3 MID2 PLPP3 MBD2 PHACTR1 ZAP70 ADAM15 EI24 CXCL2 FAM107B NLGN2 MACF1 PALMD MYO15B MAPK3 PXN RAPGEF2 BCL2 PAK1 CYYR1 PTTG1 FLYWCH2 ICMT PKP1 CEP85 JUN CRY1 NECTIN4 MGAT4B DEPP1 FXYD3 GLIPR1 DMWD FZD6 EVL BGN RIN2 EGLN2 SLAMF6 INF2 MYH10 TNFRSF10B ROCK2 PRPSAP1 PLXND1 CD63 CTHRC1 ENO2 TSPAN12 GPR183 PPP1R9B H1-3 ZC3H12A LMBR1 SEMA3F RHOA CKAP4 PHLDB1 CD200 KIF1C APOLD1 LTBP2 TSPAN6 CACNA1C FILIP1L ZBTB20 M6PR MBNL2 RBL1 RAI2 NUAK1 CLDN5 SEL1L3 MYO1C TRABD BLMH FES GNB1 GIMAP7 SELP BTBD19 PIM3 PSMB10 SGPL1 CCDC88C DUSP4 MAPK12 SOCS2 LIG1 DOK4 PELO BACE1 NCAPD2 ENPP2 C14orf132 ROBO4 RCSD1 PPP2R5A NUMB IDH2 RAB6A WWC2 SEMA6A PAG1 NBL1 PBX1 APBB2 NUDCD1 APOBR HAVCR2 PTTG1IP TRAF3IP3 DENND3 TNS2 SLC35G2 ZMYND11 DOCK9 DDX27 TM4SF1 ARL4C KANK3 BEX3 PDLIM5 STARD3NL SLC7A5 VAMP3 ALPK3 SHROOM4 CDH1 TMCC3 S100A2 USP15 CDIPT PCMTD1 HIP1 MGP PRCP EDNRB ID1 ELF3 CDH5 ARHGEF10L XAF1 TAF7 CD7 AASS PRKCB ARHGEF7 STX11 SFXN1 TTF2 RIPK3 KRT13 NXN IKBKB TMEM140 RHOB PLEKHA1 MT-ATP6 TIMMDC1 SPG7 ASPH TSC22D3 GNAI2 SEPTIN1 LMCD1 TLE2 PTPN7 NTN4 BDKRB2 KCNN3 BSG DGKA RGS14 MCM4 MET FAR1 SEMA4D DCXR FRMD4B RRAGA CCDC50 FAXDC2 ELL2 ELFN1 EMB ANXA2 CDA IL6R SFN HSPA12B BIRC3 ASAP1 DNASE1L1 C1orf115 EVA1B KLF10 TRIB2 DENND5A FHOD1 SLC29A1 CHSY1 NDST1 SMAP2 CYTH4 ARHGAP29 CD84 CDK5RAP2 ITGA4 SRGAP1 SLC16A2 PDLIM1 PPP2R5B TIPE1 LIME1 NT5E CENPW MEF2A SDC1 EBF3 AQP1 FILIP1 LZTR1 FAS RAMP2 SPARCL1 ZNRF2 BRI3BP MYH9 NECTIN3 HYAL1 CELSR1 SBNO2 ZNF428 BMP1 FZD4 LPCAT4 ITGB4 EPHB4 NARF SLC40A1 EOGT PDE10A SMARCE1 OAF PTK2 PMP22 DSG3 DUSP1 FAM124A USP22 AFDN DAPP1 MORC3 SERPINE1 CD6 EXD3 LAMC1 NAMPT AFF1 SPSB1 GPSM3 EPB41L4A MARCHF2 TMEM127 PINK1 LRRC32 HOXB4 UACA P3H4 PITPNM2 CSK ZFHX3 ARHGAP25 VPS35L PLK2 TSPAN7 CAMLG GPNMB NHERF2 NUP210 FLOT1 RPH3AL FAP MCM2 ABLIM1 SOCS1 EPHX1 MATCAP1 WLS EXOC3L1 USHBP1 CTSF MCFD2 CRACDL FLT4 ALOX5 MAP3K3 HAPLN3 S1PR1 HOMER3 SLC49A3 ARF5 TACC2 BMPR2 CD3E DPYSL3 TBC1D10C PABPC1L ASRGL1 GIPC3 CUEDC1 RHOC PRRG1 FRY SAMSN1 ENTREP1 CTBP2 WARS1 ADGRL2 ASH1L UBXN11 HK2 MPRIP OLFML2A NOTCH3 KTN1 CLIC2 MCAM MGMT SOCS3 MYRIP PPP3CA SIGIRR PLEKHG1 MIMS2 CD151 CPNE8 KCTD15 PIK3C2A SSH1 NIBAN1 LENG8 TTC28 ALDH7A1 GINM1 CDR2L LDB2 TUFT1 FMNL1 MYCT1 ROBO1 EPB41 TRIB1 PRKAR1B TYMS PCDH1 ADAMTSL1 VSIG10 H1-0 TSPYL5 CAPG FAR2 LRRC8A EDN1 CD68 VIM ARHGAP15 REXO2 SDCBP SEC62 KLF9 SLC41A3 ACCS ACE DOK2 ETS1 RBM47 ZNF462 WFS1 ABL1 APOBEC3G SLC25A13 IL33 FAM174B SBF1 PIM2 ZC3H12D ITGA5 CD3D PPP2R5C SLC12A4 ARL15 TMEM47 HOXB3 LYVE1 GPR4 PSMB5 SLCO2A1 CYB5A MAPK11 RGCC CD276 GSN CREB3 DPY19L1 ZEB1 MAN1A1 MTMR2 RAMP3 SCD5 PALD1 GLT8D2 TLNRD1 CENPM CRK C2CD4B LRCH4 TMOD3 RELL1 ATP6V1B2 NUCB1 CYBA MT-ND4 ELN ADAMTS1 ABCB1 LHX6 TEK LCP2 KL APOL6 FIS1 SMAD6 TMBIM1 XKR6 CCN2 ITK CACNA2D1 SPTLC2 MPDZ GNB4 PLSCR4 C1QC SERP1 CD2 NEDD9

Column: 41598_2025_89760_MOESM4_ESM.xlsx-B_cell-gene
Genes (2300): MGAT4B COL7A1 ARHGAP26 RCSD1 SPINT1 QSOX1 EMP2 LGALS8 CHD1 SLC7A5 ATP6V1D EGLN1 NUCB1 SNX22 SPIB STAT6 LPAR5 IFI44 ERN1 SBNO2 UXS1 CSTA HEATR5B CLDN1 FAM50A VMP1 LRP1 S1PR4 VPREB3 GANC SLC25A45 MYL6 EPHA2 DNHD1 AKAP11 ELOVL5 PER3 RELT BTG1 RBM47 RIOK3 ARRDC2 LARGE2 BACC1 CLCC1 XIAP CORO1A VAMP3 ANK3 TCF3 SIT1 ANXA2 CYB5R3 NACC1 SAMHD1 PTPRJ NEMF NR3C2 RUBCN UBR2 BICDL1 PHKB TUT4 REL KLF2 PAK1 RBPJ SEC62 CST7 TEP1 ZAP70 PCGF5 B4GALT1 TRIP12 NAA20 TTC17 DBI PTPN6 BRD8 MEGF6 LSM7 CLEC2D USPL1 L3MBTL3 SECISBP2 MT-ND4 CARD19 TET3 PXK ELMO2 S100A13 POLR3K TNFAIP2 SLC29A1 ZNHIT6 SLC7A6 ITFG2 VPS13B C1QC CRACR2A HDGF STK39 DRAP1 SLC39A10 RGS12 SELENON COMTD1 BRD10 ITGB5 FLOT1 RHOC DOCK10 CALM3 KLF11 LMNB2 DDX17 MYO1G GNG7 LY9 SLC44A1 FAM43A PGRMC1 ST3GAL5 BOD1L1 BPNT2 WLS MITD1 MOB1B ADPGK ALOX5 NUAK2 DUSP3 TNRC6B RAB11FIP4 TTLL12 KLHL21 SYPL1 YWHAG TIMP2 CNR2 ISG20 TRIM22 ZDHHC21 CAMK1D STX3 ENO1 DOK2 ITPRID2 AAK1 RAD51B SDR39U1 RANGAP1 ANKRD44 PFKFB3 PLOD1 ADAM15 AKNA BIRC6 SAT1 LSP1 PI4K2B CAPN3 B2M NCAPD3 IFI6 HEXD DTX3L GMPPB CLTB ATN1 PPP6R1 RXRA PIK3CD FARP2 PSMD2 PPP1R16B UTY COL4A3 SDC1 STX7 GPRIN3 PPARD SNTB2 CLDN7 DGKD SMC4 GIMAP4 NAPRT TPM4 AKT1S1 EBP CXCR4 SP3 PEDS1 IQGAP1 SLC17A9 PTPN12 BSG GMNN CNTRL CNPPD1 FAM107B AFF3 NFIL3 MAFG CCDC50 AMPD2 BLNK PRKACB ZBTB18 IFITM2 NT5E CCND3 SLC23A2 KRT8 TTYH3 CREB3L2 CAPRIN2 PLXNB1 DOK3 FMNL2 TTC9 CKAP5 XBP1 DVL3 PLA2G4B OXNAD1 AGAP3 IGFLR1 XRN1 USP24 ARID1B MX2 ACSF3 RNF4 SOX4 ZNF282 DCTN1 CWF19L2 ARF6 TCF4 YTHDC2 ADCY3 KCNK6 C11orf24 CCDC88B SGSM2 ITGAV SMARCA2 PPP1R37 ACTN4 TBC1D9 ZBTB32 KLF12 LIMK2 TRA2A BBX UTRN APOBR IGFBP4 ACVR1B DUSP16 SH3PXD2A COMT AGO2 GRAMD1A ITPKC STING1 MALT1 ELK4 SQSTM1 RFX3 IL2RB HEBP2 OTUD1 LPXN ASPSCR1 ISCU TNK2 PDLIM7 HIP1R ZNF224 PIKFYVE DENND11 ITGB7 RNH1 CMPK2 NDUFB6 TMEM181 RTEL1 TRIP6 RNF11 CBX6 CREBRF LYSMD2 SMAP2 DOCK8 SMCHD1 UQCRC1 SCAF11 RUNX1 NFKBIZ AGTRAP CNN3 RC3H2 RAB4B ZBTB7B PPP3CA TECPR1 CCDC141 PTPRS MOB3B EGR1 ASPH SEPTIN9 CDK2AP1 CAMKK2 VASH1 SH3BP1 GBP1 MILR1 FIG4 CEBPD BMP2K SNX10 MKNK1 NUDC SERINC5 SH3BGRL PHF12 MTMR4 S100A11 PKP1 GSTK1 KDM5D DGCR8 JUN PNISR TYMP DNAJC4 KIF5B DPYD SCAF4 IL18BP CRYBG1 ATP5MC3 DLG5 LGALS3 NDUFV1 ZNF791 IL7R LPCAT1 BCL3 RPAP3 KSR1 ITM2B L3HYPDH CD6 PSPC1 METTL21A DNAJB4 FGD2 ARHGAP18 TNFRSF13B SEPTIN7 CTSH GOLIM4 TMEM243 TLR7 FYB1 POU2F2 SIGLEC10 NINJ1 NDST1 TNIK TNFAIP3 APOL1 PPFIBP2 NECTIN4 LZTS2 SMPD2 BCL11B PSIP1 CDK5RAP3 SGSH CEPT1 STRBP MAPK7 NCKAP1 H1-10 DBNL MIMS1 TRIM5 PARP12 SCFD2 KRT17 BTN3A1 RHBDD2 ORAI1 PRMT2 KMO MYO6 UBE2J1 CREBZF PCED1A EIF1AY SLC1A5 TMSB4X EMP3 TUBB6 ZBED5 SERPINB5 MT-ND4L NIPA2 MAP4K4 MTHFD1L OGA HMG20B ENSA ZMAT1 TMX4 P4HB ROMO1 PPP3CB LRIG1 PIM3 BNIP3L IFFO2 RIOK1 IGF2R SHFL EIF4G3 NUDT1 STIM2 ZNF493 TNFSF13 HMGB2 PFDN2 ARPIN TRIM4 LCP1 SIPA1 FNDC3B TIMP1 GNS CD276 NLRC5 TBC1D2B PARVG AHCYL1 CRELD2 LRCH3 THEMIS2 FADS2 ABHD2 ZBTB1 ZNF266 GPR18 HS3ST3B1 H2AX MICALL2 HACL2 MIS18BP1 DSTN PLEKHO1 GPR65 TNFRSF1B PTTG1IP VPS13C CENPW H1-4 MIB2 ANKMY1 KLF3 SUSD3 RASGRP2 CTTN STAG2 VEGFA PLEKHG3 MAP3K14 MPEG1 PACS2 TSPAN3 MLLT1 ZBTB20 DNAJC10 SLAMF1 STK10 SAMD9L BRD4 SPINT2 PSAP RASGRP3 PDE7A CTSD JAG1 KDM2B DNAJC21 GPR137B MGAT1 FRMD4B SLC6A8 KRT13 CDC25B SFXN3 SFN PMPCB MTERF4 RBM12B CD83 KRT16 GRK5 SLC9A7 HRAS TMEM131 CCDC69 SPARC TARBP1 ARID4B NT5DC2 BTBD9 MBNL3 ITPR2 NRP1 EVL HYOU1 PRDX6 SIL1 SLFN11 ANAPC16 GBGT1 DNMT1 REPS1 CLEC17A NBL1 CR2 CYFIP1 S100A8 ACTN1 FAM110A FCMR RTL8C CCNI MT1X PHC2 DUSP23 IFI16 PKD2 TRAF3 CCNG2 RNPEP HCST SMS NDUFS2 PLAU SLC35F5 MSN LMTK2 KLF6 CD47 SIDT1 MS4A1 SIPA1L3 DSE FLII BCL2 MVD TRIR SOCS6 RRP36 ZYX PARP15 ARHGDIB ANKS1A GPBP1 SERPINB6 TRIP10 DAG1 TSPYL1 PDCD6IP SPI1 FNBP1 ANXA5 LIG1 CALU LDLR GNB4 SLC20A1 CCDC32 TECR RACK1 RNF41 FAT2 MARCHF1 DDHD1 ZNF700 HIVEP3 MT2A IL17RA HERPUD1 SAP25 CNTROB TGFBI HEXB RYBP USF1 NME1 JAML HMGCS1 DOT1L MAPK6 HAPLN3 RHBDF2 SEPTIN11 CDCA7L MCM3 B4GALT5 SHMT1 ZCCHC7 ZDHHC3 MAFF INSIG1 SP140 ZNF160 SAP30 TBC1D10C DMWD RNASE6 KBTBD2 CKS1B RABEP1 CHD3 PKIG CLCN7 FCHO2 TNPO3 SLC44A2 ZNRF1 SLC2A1 RAC2 OAS1 KIF1B NCF4 FAM117B GPSM3 CYC1 PLK3 CXCR5 DNMT3A TNFAIP8 NSMF SLC16A1 KIF22 MFSD8 ITPRIPL2 AFTPH MTO1 CD151 PHF6 CD96 CDK13 CCDC88A RDH13 SHISA8 LRRK2 KLHL6 S100A10 TMBIM4 RAB3GAP1 MRC2 LUC7L3 PLOD3 NCOR1 RHOBTB2 TUBGCP6 LIMA1 RIN2 SOCS3 WDFY4 FCGRT AKAP17A OCIAD1 MT-CYB EPHX1 FOXO3 FLOT2 LRBA KIF13A SYNGR2 HDLBP C1GALT1 JAZF1 LCP2 SEC11A RGS19 FAM13B NSA2 NIBAN1 SNX19 TEX9 KDM3A SEMA7A SERPINB13 HDAC9 DOCK11 MIDEAS P2RY8 MYO1C IKZF1 JMJD1C MAD2L2 NGLY1 NAB1 OMA1 RNF44 BPTF MKI67 NCOA3 AP1S3 CLNK APP UXT ACSS1 IQGAP2 TIMM13 LAMTOR4 BAG3 RUSC1 TRERF1 PACS1 CD2 ZNF385A EHF CD63 DGKZ FAM53B OPTN CBLB SECISBP2L ATP2A2 KRCC1 IRAG2 PSD4 RAP2B MYO1E TIPARP GAS6 BCL2L1 IVNS1ABP ENTPD6 SMDT1 DUSP7 SQOR PHF19 PHPT1 TMEM184B NLRP1 LYL1 INTS4 JAK1 AP2M1 SVIL RGCC ZNF362 TERF2IP ACAP3 RNF40 RNF149 LRCH4 ABRACL PLXNB2 CDH1 ADIPOR1 GM2A ACP5 NAAA WDR45B FMNL3 ATAD1 PHTF2 NSMCE4A CARHSP1 EIF2S3 CD3E ATP8A1 LAMP2 SMARCA4 RHOB RASA3 MVB12B R3HDM4 SERPINH1 IRF7 TYROBP NFKBIA LAT2 PML PCNA CD19 CNNM4 PPM1M QKI MEF2A CEP128 EPS15 EDEM1 EPS8L2 LAPTM4B EIF4G1 ITGA3 APOBEC3D EML4 TRIO NFE2L2 GPCPD1 MAST3 INAVA TIAM1 TCIRG1 TRAF1 HGS OAZ2 INTS7 EIF1 ZNF644 DDX5 CC2D1A KAZN HSPA1B ATP2B1 TMEM176B PON2 PITPNC1 STX11 TPD52 KIAA0040 EEF1G TSPAN33 CARMIL2 SNX9 SEL1L3 UBA52 TMED8 CSF2RA AACS ERICH1 PIK3CG VOPP1 SIGLEC14 TRMT1L SFXN1 RBM26 CD14 EDC4 GRAMD4 GALNT2 EBF1 ZBP1 BACH2 FANCA AKT3 NBEAL2 CRLF3 KIF21B ZNF516 ODC1 TAGAP CORO1B CTNNA1 AKAP9 TMEM63B CFDP1 GIT2 ADGRG5 ARHGEF12 RRBP1 H1-0 PDK1 DENND5B YBX3 BANK1 FURIN TLK1 ZNF496 AP2A1 PTGFRN DDIT4 SP140L CASZ1 CENPP CALCOCO1 ARHGAP25 SLC1A4 PLEKHA2 EPAS1 RHOF KCTD12 MTA1 ARHGAP4 CCDC124 SYVN1 CSNK1E TIMM44 ANXA2R CDK16 SELENOS RAB10 KRT19 AGRN FHL3 TMC6 MBNL1 NPEPPS DENND4B CSNK1A1 CXXC5 CAMSAP1 ETNK1 KLF4 TCF19 RAB29 NOP53 NIBAN3 PTPRC MOB1A MCTP2 MAP4K1 PSMC3 FAM177A1 TBC1D14 RMC1 CD72 MAFK SYK PDLIM1 NCOR2 MYO19 MYOF PER1 ID3 NUSAP1 NLK P2RY10 CDC42BPB P2RX5 CD4 IL16 KBTBD8 CLCN6 PLEKHG7 F11R NUP210 GPNMB ELMO1 TNFRSF21 CYBC1 PPFIBP1 ZNF107 CD48 SPTLC2 ARHGAP9 RAB13 RALA LDLRAP1 SP100 S100A6 ARFGAP3 MAP7D1 STAM ATP5IF1 NUCB2 ATF3 DSG3 DNAJB11 LTB CITED2 CYTH1 ZNF75A LAPTM5 EEIG1 TANC2 AP1B1 JAK2 FBXL17 AHR SLC2A4RG H3-3B RRP1 PTPRK ALDH3A2 POLE CD109 BTG3 IFIT5 SCIMP ORAI2 MXD1 PCSK7 UFM1 SRGN GIMAP7 SPN PGD SEC13 PLD3 TRMO FBXW4 PHACTR2 CLIP1 LUZP1 SEPTIN6 CDK2 GADD45B PLEKHF2 ZNF512B RABEP2 IVD PILRB TGFBR2 ZBTB4 FAABTP SCARB2 CCDC88C SH3BP2 IL2RG MCM2 IFIT2 CORO1C SDCBP RRS1 DCAF12 SLC15A2 HM13 EZH2 RSRP1 LNPEP MAP3K1 ATXN7L3B EPC1 SMURF1 CD24 LIMD1 FAM117A RIPOR2 SLAMF7 TTLL3 ATRX TNFSF10 CYLD RBM12 CD79B LY86 NDFIP1 CSNK2B NFIC IRAK4 ELL DUSP10 HMCES IFITM3 KCTD10 CTSZ CMTM7 COL1A1 ZNF397 MTCH1 FGD3 MCPH1 MIF QSOX2 TRMT2B PSMB9 FCRL3 LRCH1 ELL2 TUBA1C NEK6 STK17A SUMO3 DOCK5 CIITA PTPN1 CCR6 HAPSTR1 SPTSSA UPP1 MCM6 UCP2 MARCHF5 DUSP4 SLC25A42 OBSCN NRBP2 IDS ENTPD1 FGD4 TPD52L2 TBC1D1 CTC1 TOM1L2 TTC14 LEMD3 PRKD3 DST SEC24B ZC3HAV1 BPNT1 MAP4K2 FAM162A TAF1D AMPD3 SGK1 MAP3K8 HPS3 UBA7 SAMD9 NRIP1 LEPROTL1 FANCI CA2 ZNF652 CRIP1 JUP EXT1 CD86 NFKBIL1 SGTA RHOQ FGL2 DSP COPG1 ZFYVE21 PSME1 LAP3 SHISAL2A CLN3 CCR7 ATF7IP SCO2 PRMT2IP LY75 CD52 DUSP1 MYDGF SSH3 TXNIP RFX5 EIF4B EMB CYBA SETD5 MEF2C BMF MACROH2A1 SERINC2 RBM6 FBXW5 ZBTB7A ITK ZNF394 TMEM273 BAIAP2L1 NCKAP1L SDF4 TXLNA MED28 PCMTD1 ST8SIA4 BCR KDM5B CYTIP RBM14 MAPRE2 POLM PRDM1 KDSR DGKE TMEM64 KCTD3 SYAP1 ATP6AP1 PTPRF MAPKAPK2 CTNND1 BCL6 CBFA2T3 VPS26B AOAH HSPA1A ZNF655 BLK CD68 TMEM268 LAX1 TBCD RABGGTB OXSR1 MAP3K6 EEF1B2 XKR6 GBP2 FCRL5 DAPP1 ZBTB25 KMT2D NCAPG2 GSAP RABGAP1L PLEKHG1 CDK12 GOSR2 MROH1 TGOLN2 TMC8 RNF130 H2AZ1 RORA SLC7A1 ST6GAL1 VASP FUBP1 IER5L MOV10 MMP14 MBD4 RBM38 SDC4 TBCK GIPC1 ITGA6 RAB11FIP1 KLHL5 ITPR1 WHRN IKZF2 HDGFL3 DMXL1 PKN1 PFDN5 PJA2 TOB1 RTN3 CYRIA HSPG2 CD27 GNAQ PLXNA1 RAB14 RABL6 TFEB SPIN1 NCK1 NCR3 SSH1 MT-CO3 PPP4R3A TRPS1 CCNDBP1 ITGAX ATOSA WWC3 CALR SLAMF6 NPTN NECTIN1 PCF11 ITGB4 XPNPEP1 NPEPL1 EGLN3 ERO1A SF3B1 PRDX2 LRPPRC S100A9 PRXL2A INPP5D GNB5 CKLF PIP4P1 CLEC7A IQSEC1 KYNU MS4A6A RGS10 CLPP SPATS2L NRP2 ADGRG1 PAWR RAC1 DNAJA4 TOMM7 TBC1D22A IDH2 SRRT TMEM154 CD82 EIF2AK2 RHBDD1 PHF11 COBLL1 MPC1 WIPF1 NUP88 WDR33 GTPBP2 HELQ IRF8 LTBP3 SHC1 HCLS1 ARHGEF18 TUFT1 SATB1 PKM CDC16 ZNF141 SYNE3 PICK1 MFN1 NPC1 KIF1C SORBS3 TLR1 SWAP70 MICU2 BAG1 CDC42SE2 PLXND1 KDM4C RAB11FIP2 CROCC PSMB8 APLP2 PDE4B PTPRE PPP1R9B CD84 FXYD5 EHD3 CNOT12 PDCD4 EFHD2 WAS NFKB2 RHOH LAMP1 CXCL16 UPF2 SPEN CNN2 ELF1 HERC4 IFI44L EGFR USP9Y ZNF800 EVI2B IMMP2L SCRN1 YOD1 OSBPL10 ZNF217 RCN1 CD40 ARHGEF2 RRAS2 CHAF1A CAPN2 ZSWIM8 PPP1R16A EP300 HAVCR2 RIPOR1 ANKRD49 CD7 SH3PXD2B TASOR SPATA13 DNAJC5 MAF CEP85 GLS RB1 ALS2CL CD9 TRIM29 ZNF827 UGT8 PLEK ZHX2 CD3D PPP3R1 IRS2 ARHGAP15 GPC1 PALM2AKAP2 RILPL2 SELPLG N4BP1 PPT1 ENDOD1 IMPA2 DAB2IP PLEC TAPBP GRK3 HDGFL2 EML2 CST3 WASHC4 CTSS DUSP5 RNF111 SLC35B1 RBM25 RNF19A LTBR SELENOF ARHGAP17 ABCG1 RNF38 MAPKAPK3 TBC1D8 TRIM38 NECTIN2 TAF7 RAB27A NUPR1 CBX7 GSTP1 ZFP36L1 SHB RAP2C CYFIP2 SRSF8 TMEM131L NSMAF CTTNBP2NL PTDSS1 APOL3 SETX EIF4EBP1 AZI2 RBM5 MTDH TRRAP OAZ1 HNRNPLL JADE2 FBXO11 KRT6A DSC2 CEBPB ACAT2 MLEC DHRS3 VAV1 ACAP1 VAV2 MSL2 SKAP1 RAPGEF1 LDAF1 MAPK13 EIF4A2 DENND1C MCOLN2 RBM33 NAPA CDC42EP1 SELENOW PSMD9 PPP4R3B SAMD1 POLK METRNL ATP2B4 ARID5B SEPTIN8 CUL3 DUS2 GLUL ZNF146 MX1 CAPNS1 NF1 KMT2A MYCBP2 FNBP4 DDX60L SON NSMCE3 PPIF INTS6L SENP6 AIM2 EOGT USP34 SLA ELP2 TIAL1 GMIP IRF3 ANKRD12 NDUFB7 ITGA2 TMEM140 CSTB FYRD1 SLC37A1 AFDN ST14 ALDH2 RING1 MANF KPNA5 GNL2 PPP2R5D THAP12 CR1 ADCK2 AGPAT2 SEMA4A GPI NT5C BCAS4 VKORC1 GAA SNX1 PRRC2C SEM1 RERE ELF3 ACOT9 PPM1K PATZ1 PMF1 ANXA6 NSD3 ATP13A3 CHPT1 RASSF2 STK4 CD22 TMSB10 MXI1 IER3 CTSB CERS6 C16orf54 TSPAN17 SCAF8 TSPAN13 DOCK1 PRDM4 AMFR RHCG GTPBP1 CELF2 CDK5R1 PTK2B PARP14 ZNF736 MTUS1 PIK3R1 INPP5A HIPK2 UHRF2 TNFRSF1A PLCL2 CPNE5 ABCC5 SMAD3 FCRL1 MGST3 MCOLN1 CDKN2A SH2B2 ORMDL1 SYTL1 DAXX ZDHHC2 DYRK2 CPD EPB41 SELENOH GATD1 IFRD1 DRAM2 BAIAP2 ERBIN USB1 GRK2 POLD4 STMN1 FCGR2B LIMD2 NPAT PAXBP1 OFD1 NAGA SYNE2 ZDHHC14 PIK3C2B ERRFI1 DVL1 BRD2 PNOC PFKP ATM ZNF518A OARD1 TMEM106A ARB2A CLK1 MAP3K13 PDLIM5 SIPA1L1 MT-ND5 BTN2A2 SREBF1 ACADVL MARF1 S100A2 SYS1 LGMN RSBN1L ERAP2 CKAP4 FSCN1 MIOS ICAM3 MGAT5 ENTPD4 ATP6V0C AHNAK MTPN RRM1 RECQL TXNDC17 RIC1 SELENOT DCAF16 PCM1 SCAMP2 JAK3 SNX8 TACSTD2 LSR PRDX4 CMTM3 SMC6 TTF2 JPT1 LDAH PTTG1 TUT7 FCER2 SPG11 ABR PPP3CC GRK6 PCED1B CEP170B ATG16L2 SCRIB PRDM2 AHDC1 POLD1 TDRD7 IFI27 IPPK TFCP2L1 RALGDS LAMA5 CREG1 PAXX SLC38A10 GNG10 LYN CHCHD7 TBC1D4 ASH1L MAFB ERGIC3 FMNL1 CIRBP LYZ NEK7 EMP1 HK2 HVCN1 MED15 GBE1 UBE2N SRC TP53INP1 PYGB TENT2 TAP2 CLDND1 ESYT2 DGKH PLCB3 EIF4A3 GOLGA2 STAMBPL1 CYTH2 KEAP1 ENG HHEX KIAA1671 SP4 RUBCNL USP15 ATP6V1B2 UNC93B1 IL1RN CTSL TPRA1 ADK PMM1 EIF4E3 CD37 LSM10 LAD1 PLBD2 TIMM10B PPP1R18 RUNX2 SLC43A3 PIGL CYBB HERPUD2 EPC2 FXYD3 IKZF3 VDAC2 CARD11 FCER1G HSH2D RGS1 RASAL3 PLEKHG5 CNPY3 APOBEC3F CEBPG PSTPIP1 ARHGAP24 CYB561A3 RAB30 ARRB1 SYNRG PPP1R13L MINK1 BTAF1 SEMA3F PRKCE LRIF1 EPPK1 CD74 ZDHHC18 RNF141 PHLDA1 PLAC8 PPIB C6orf132 TLE3 PRKCB NFATC1 GNA15 EBNA1BP2 TNFRSF25 GRB2 THADA PCNT STK17B FCRL2 FASN TAX1BP3 MIB1 CHD2 TMT1A POU2AF1 EXOC6 ITGA4 NDRG1 UVRAG TMEM50A SMARCB1 ENOSF1 TNFRSF13C PLEKHB2 CHMP1B SLCO3A1 SPAG9 SEMA4D ATXN1 CMIP SNX29 DENND3 FOS SRPRA AP1G2 IL1RAP EIF4A1 CHST15 NRROS CASP4 FKBP5 ANKRD13A ZBTB38 SS18L1 PHC3 PHF3 SLC3A2 SH3BP5 DUSP22 FLCN DCTN2 KMT2C TGIF2 PPP1R15A SLC38A1 SAE1 KIAA1217 STOM DOCK2 SLC60A2 SESN3 LSS S100A16 COL4A4 TMEM175 HSPA5 ZNF672 CTNNBIP1 DSC3 TTC3 LBH ICAM1 KRT14 TWSG1 CHMP2A CXXC1 SLFN5 EHD4 SLC12A6 HTT PIK3AP1 BICD2 RICTOR CHD7 DNAJB1 S100PBP MEPCE ABHD12 ZNF189 LGALS1 SETBP1 CLUH STAP1 N4BP2L1 SGPP1 IQCN TFRC C1QA BTK CNST ADAM9 MAL2 AKAP13 SNRPN TAP1 ARL6IP5 LMBRD1 APMAP SSPN SLC15A4 LILRB1 AAMP SLC25A11 FAM78A TP63 PSMB10 PLCG2 SLC25A25 WDFY1 PIM1 EIF6 PLXDC2 ACSL1 CHLSN DHX58 PPP1CB TERF2 MTHFD2 MUC1 EPM2AIP1 EZR ARL4C TSC22D3 GLIPR1 SEPTIN1 PRKACA ADD3 TLR10 PUM2 BASP1 PTGER4 TRAK1 DGKA SELENOP GUK1 IFNGR2 MID1IP1 ARF1 MT-ND3 EGLN2 HES1 LRRC8A LAMB3 MAST4 MRNIP PLAAT4 MYADM RAB7A SIAH2 MOB3A CTBP2 METTL23 DAPK3 KLF5 USP12 TOM1 ANXA11 KMT2E MARCHF7 IL32 ITSN2 RASSF3 ZMIZ2 CSAD EVI2A MFN2 LRRC8C APBB1IP MAPK1IP1L SLC35F6 FBXW7 NHSL3 OAS2 LPIN1 TRIB1 ALG13 KXD1 JUNB RNF144B GADD45A OGT IL21R SEMA4C MCM7 MORC3 CDKN2B ANAPC11 ADI1 SYNGR1 NET1 NR4A3 ULK1 GLIPR2 BHLHE41 TYMS LRRK1 SELL USP6NL MAN2A1 MCM4 ZC3H12D PAX5 EIF3L XAF1 KLF9 DEGS1 PTEN NUDT14 STK26 MED13L LRRFIP2 DHCR24 SRA1 SIN3B ADD1 PXN SSH2 RNF19B LPAR6 CCSER1 FAM111A ERP29 APOE ATAD2B CD79A PSMB6 LLGL1 S100A14 SRF VSIR CLEC2B SKIL TNS4 CDC34 YWHAH ADAR CSRP1 MT-ND1 CD55 SEC61A1 PLD4 VAMP8 SEC61G TRAF4 CYSLTR1 SHOC2 CD53 GSN ADAM19 HSPB1 NOTCH3 ETS2 LMNA NDFIP2 EIF1B TSC22D4 TBC1D5 ARL14EP SLK PPP4R1 ARHGAP45 DEF6 LYPLAL1 INPP5B CD80 LAT INPP4A MGST2 FUT8 KLHL24 TPM2 SNX3 N4BP2L2 ADM SASH3 PLAUR DDR1 AQP3 MBOAT7 C1orf21 PHACTR1 BLVRB GGA2 GAPT IL6R CAPN15 BRI3 CPEB4 SLC27A3 SHTN1 RIC3 PUS7 EPSTI1 ATP1B3 MT-ATP6 MT-ND2 PTMS SNU13 H2AJ ADGRE5 CASP8 RBBP6 FAM3C SNX2 TASOR2 RNASET2 OGFRL1 TRAF5 FAT1 SMIM14 MICAL1 TRANK1 CDR2 TC2N ATP2A3 NAV1 BRWD3 KDM4B RAP1GAP2 CSK ATP13A1 CMTM6 FYN PBX2 CBLN3 SLC39A7 IRF6 PIAS3 SLC12A4 CDCP1 AKR1A1 MDK LPGAT1 ACTR1A FABP5 EEF2 INPP5F KAT6A ID2 STAT1 USP48 TRAF3IP3 ADCY7 MICAL3 RESF1 SP110 YWHAE PAN3 ECI1 PCMT1 ZC3H6 TMEM156 ACP2 PAM ACOT7 HIPK1 NDE1 KRT15 NIBAN2 ETV3 PDXK AGPAT3 HPS1 NIN TAF4B PLCG1 ATF5 PRKCH PRKD2 PIP4K2A MT-CO2 BTN3A3 ITGA5 DIP2A SERPING1 BID LLGL2 ANXA1 SNX5 DPYSL2 NFX1 CEP85L MARCHF6 IFI30 P4HA2 UAP1 FCRLA DDX6 ARRB2 DDRGK1 CCL5 CDK14 HES4 FOSL2 KRT5 ZFP36 PPP4R2 FBXL6 TSPAN14 NAMPT PERP MIA3 NPC2 OS9 MAN1A1 IRF9 ZMYND8 ROCK1 C1QB RANBP9 TEX2 SOD2 ZNF638 SNX30 FBXL3 BCL11A PIP5K1C FLI1 SNX14 TRIM52 CYB5R4 DCK MDM4 S100A4 CDKN2D SLC39A1 MFNG RAI1 CDKN1A KDM3B PHF1 HOMER3 PREX1 PPP4C KPNA2 TSPO NHERF1 BICRAL TTN KCNN4 FHIP2B ATP8B2 IL20RB NDUFA8 BTN3A2 RAB34 MICAL2 ATP6V0B CHMP7 SH2D3C MARCHF9 ILF2 SURF4 PNRC1 BIN1 RFX7 CPPED1 ARHGEF10L MPHOSPH8 RALGPS2 EAF2 SLC25A38 NCK2 CHP1 ZNF587B ID1 SKAP2 SIDT2 ZNF783 IFIT3 SREBF2 SACK1H PLD2 BCKDK PYGO2 RTN4 ADAM28 IFT57 DENND4A LGALS3BP HDAC1 EFNA1 ARHGAP30 SLC20A2 HEBP1 ABL2 CD180 CLIC4 CTPS1 RELL1 SCD TLR6 UCK2 PRPSAP1 ZNF33A ABCA2 ARHGEF1 APPL1 ATP1B1 BHLHE40 MCM5 SLC25A6 CTSC SPPL2B SLC16A3 RPN1 THBD VAPA ZNF580 WSB2 DBNDD2 PLEKHA1 CYTH4 PRAG1 FCHSD2 CERS4 AP2S1 AKT1
